Paper: PMC9916837
Gene lists read by software from the paper's tables and supplementary files (Rummagene). Names were converted to human gene symbols, whatever the organism studied; row order is not kept.

Column: ijms-24-02404.nxml--Protein
Caption: between the repeats [149]. The list of HR-related proteins in plants is provided in **Table 4**  HR-related proteins in Arabidopsis thalianaMRN complexRAD50NBS1RAD51RPAGR1/COM1EXO1RECQ4ARECQ4BRAD52BRCA1BRCA2RAD51BRAD51CRAD51DXRCC2XRCC3RAD54PCNA1PCNA2RFCPOL δSRS2FANCMEME1MUS81GEN1SEND1TOP3αRMI1
Genes (17): ATRX BRCA1 BRCA2 EME1 EXO1 FANCM GEN1 MUS81 RAD50 RAD51 RAD51B RAD51C RAD51D RAD52 RMI1 XRCC2 XRCC3
